Paper: PMC8379377
Source: Rummagene, which extracts columns of genes from supplementary tables. Genes are given as human symbols even where the study used another organism, and not in the table's order.

Column: mmc1.xlsx-Excel_Table_S2-Unnamed_1
Caption: Supplementary data 1
Genes (227): APC, BIRC5, ARG1, CYP1A2, TRPA1, CD14, ACE2, ELN, STAT4, IL33R, ERCC1, IL1R2, TNIP1, CRP, IL2, GJA1, NQO1, APOA1, MAPK14, FGF2, HMOX1, GSTT1, CHRNA3, ARG2, HMGB1, EGF, TP63, TLR4, RUNX3, AGT, BCL2L1, FOS, ANXA2, EFEMP1, NOS2, MMP9, ERBB2, EPHX1, JAG1, TFRC, JUNB, TSLP, GPX1, CCL18, MMP2, PDGFB, SIDT2, CEBPA, BRAF, ADA, PRKN, MAP2K7, IDS, ADAM28, AR, FGFR1, EGFR, CHRNA7, OGG1, PLA2G7, AREG, FGF9, PRDX6, TYRP1, CEACAM1, SPP1, ACSM1, SOD3, IL24, FASLG, RAMP2, TERT, MECP2, CXCL2, PDCD4, FOXP3, FOSL2, APOE, WT1, FAS, PTMA, ERCC6, SPRY2, PON1, CCN1, CLCA2, PTGIS, ICAM1, CAV1, HLA-DPB1, HEY1, MYC, CCL11, EGR1, CHRNB4, PDGFA, TTR, IL10, MAPK1, XPC, PTX3, GATA6, BECN1, CCR2, TNC, NRG1, CDKN1C, ORMDL3, GPX3, FGF1, TIMP1, NFE2L2, PLAU, MAPK3, SFTPD, CFD, CDKN2A, TP53, CEBPB, TBX21, EAF2, CSF2, COL3A1, BCL2, IFNG, CYP2E1, PYCARD, MET, AKT1, CDKN1A, CDKN1B, DAPK1, PTEN, CAT, KRAS, CSF3, CCN2, ADIPOQ, SOX2, IL33, HES1, HILPDA, ADRB2, BAP1, HNMT, PIK3CA, EFNB2, CHRNA2, CASP8, ACTB, ID3, FYN, JUN, MTOR, CXCL14, VEGFA, STAT6, GREM1, TGFB1, GSTM1, IGF1, NPPA, MCL1, MPO, FN1, TNF, ARHGEF5, SFTPB, DDR1, CDH13, IL13, STAT3, HRAS, CCL4, GSTP1, CCL2, DNMT3A, IL1B, SELENOP, CHEK2, ALDH2, ACTA2, DNASE1L3, CCL3, GCLC, RNASE3, HGF, IL12B, EDN1, CYP1B1, SLC3A2, BRCA2, LAMB1, TSHR, PRDX1, FGFR2, IRF1, CHRNA5, A2M, TIMP3, MMP1, ESR1, SOD1, TGFBR2, SOX9, NOTCH3, ACE, PCNA, RIOX2, IL6, CCL5, ADCY2, TGFA, SMAD7, CTNNB1, DNMT1, CD274, IKBKG, IL5, IL4, RAF1, IL1RN, PDE4D, PARP1, CXCL8, SLC7A5, CCND1

Column: mmc1.xlsx-Excel_Table_S3-Unnamed_1
Caption: Supplementary data 1
Genes (190): PLAU, HILPDA, DAPK1, GJA1, STAT4, IL33R, IL33, SLC7A5, SOX2, HNMT, TGFB1, FAS, EFEMP1, NOS2, EGF, CXCL2, TGFA, ICAM1, PRKN, CHEK2, MAPK1, TIMP1, BIRC5, PTX3, SOX9, MTOR, PTEN, VEGFA, APC, MMP1, ID3, ARG2, CAT, ACTA2, BCL2, PDGFA, DNMT3A, TNC, IGF1, SOD1, WT1, DDR1, PIK3CA, CEBPB, PYCARD, CDH13, SELENOP, BCL2L1, CCN2, NPPA, IFNG, GSTT1, MECP2, PCNA, CCL18, SFTPD, COL3A1, ORMDL3, HGF, CASP8, ERCC1, HMGB1, CCL4, CYP1B1, EFNB2, IL1RN, ERBB2, FGFR1, MAP2K7, ANXA2, LAMB1, AKT1, MMP9, CHRNA7, IL13, SPRY2, TERT, HRAS, GSTM1, CSF2, IL5, IL2, NRG1, AGT, CCND1, CCL5, CCL2, FGF2, MCL1, TFRC, TSHR, GSTP1, FGF9, CSF3, RIOX2, BRCA2, GATA6, FOSL2, FASLG, DNMT1, CAV1, GPX1, CXCL8, GPX3, IL1B, PDGFB, MAPK3, IL12B, FOXP3, DNASE1L3, FOS, HEY1, PDCD4, CCL11, FGFR2, NQO1, MYC, IL6, TGFBR2, TNIP1, AR, TSLP, RAMP2, AREG, ESR1, BECN1, STAT3, TLR4, TP53, ARHGEF5, MAPK14, IL4, IKBKG, SPP1, GREM1, CCN1, CTNNB1, PRDX6, EGR1, ALDH2, PTMA, PLA2G7, IRF1, OGG1, SOD3, ACE, PARP1, FN1, ACE2, CDKN2A, IL24, JUN, CCR2, PRDX1, PDE4D, ELN, ADIPOQ, RAF1, TP63, GCLC, CDKN1A, SLC3A2, TNF, EDN1, IL10, CRP, JAG1, MET, MMP2, CXCL14, CD14, BAP1, ADRB2, HMOX1, APOE, CCL3, MPO, HES1, CEBPA, CEACAM1, EAF2, EGFR, KRAS, FGF1, CYP1A2, SFTPB, NFE2L2, CDKN1B, ERCC6, BRAF
